Paper: PMC11720353
Gene lists read by software from the paper's tables and supplementary files (Rummagene). Names were converted to human gene symbols, whatever the organism studied; row order is not kept.

Column: ijms-26-00238.nxml-Table_2-Gene
Genes (11): BAK1, BAX, BCL2, BCL2L1, CASP9, CDK4, GAPDH, MDM2, PTEN, TP53, VEGFA
